Source: Rummagene, which extracts columns of genes from supplementary tables. Genes are given as human symbols even where the study used another organism, and not in the table's order.

Genes (6): GAPDH, KIT, FOXO1, DAZL, UCHL1, HPRT1
Column: fvets-10-1205064.nxml--Unnamed_0; fvets-10-1205064.pdf-1-Unnamed_0
Caption: and C-Kit, primer sets for RT-qPCR were developed using known sequences available from GenBank (**Table 1**)  Sequences of primers for RT-PCR and RT-qPCR, amplicon length, efficiency, and accession number (for, forward; rev, reverse)GAPDHforrevHPRTDAZLPGP9.5FOXO1C-Kit

Paper: PMC10311113
